Source: Rummagene, which extracts columns of genes from supplementary tables. Genes are given as human symbols even where the study used another organism, and not in the table's order.

Genes (5): SLC40A1, SPN, SYNM, TNIP1, VTN
Column: 42003_2021_Article_2572.nxml--Unnamed_0
Caption: with surface and diffusion distances are shown in Fig. 5a and reported in Table **1**  Relationship of idiosyncrasy, in terms of network-wise surface (SD) and diffusion (DD) distances, with average degree centrality for each intrinsic connectivity networkDANDMNFPNLSNSMNVANVN

Paper: PMC8443598
